Paper: PMC6374792
Gene lists read by software from the paper's tables and supplementary files (Rummagene). Names were converted to human gene symbols, whatever the organism studied; row order is not kept.

Column: BMRI2019-6545210.nxml--Official_gene_symbol
Caption: μl of QuantiTect® SYBR® Green PCR (Master Mix Qiagen GmbH, Hilden, Germany), and primers (**Table 1**)  Gene symbols, fold changes in expression, Entrez gene IDs and corrected p values of studied genesCXCL10NEBLIHHTGFBR3SCUBE1IGF1EDNRARHOBPPARDSLITRK5CCL2FGFR2SFRP2PDPNDCNCAV1CHI3L1ITGB3FN1LOX
Genes (20): PDPN FN1 TGFBR3 SFRP2 FGFR2 EDNRA CCL2 CXCL10 IHH SCUBE1 ITGB3 LOX PPARD CHI3L1 SLITRK5 CAV1 RHOB IGF1 NEBL DCN
